Paper: PMC12620797
Source: Rummagene, which extracts columns of genes from supplementary tables. Genes are given as human symbols even where the study used another organism, and not in the table's order.

Column: wjcp-14-4-109476.nxml-Table_7-Gene
Genes (6): GCK, KCNQ1, MTNR1B, SLC30A8, CDKAL1, HHEX
